Paper: PMC10954694
Gene lists read by software from the paper's tables and supplementary files (Rummagene). Names were converted to human gene symbols, whatever the organism studied; row order is not kept.

Column: 41467_2024_46695_MOESM5_ESM.xlsx-Data_S2_Differentially_exp-Unnamed_2
Genes (31): VDAC3, PLIN2, ABCD2, BCAP31, GPC4, P4HB, HSPB1, FLNA, LASP1, HNRNPD, LDHB, CALR, ECH1, TFRC, RTN1, KYNU, VDAC2, PIN1, RAP2B, FABP5, GGH, ACSL4, EIF3L, TLN1, ANXA6, VDAC1, FABP4, ASAH1, ANXA2, LMNB1, SSBP1

Column: 41467_2024_46695_MOESM9_ESM.xlsx-Sheet1-Unnamed_0
Genes (17): SOX2, LAMP1, GFAP, GAPDH, POU5F1, VDAC1, TBC1D15, AIF1, PFN1, PLIN2, RASD2, P2RY12, CD68, CTSD, TMEM119, EEA1, MAP1LC3A
